Source: Rummagene, which extracts columns of genes from supplementary tables. Genes are given as human symbols even where the study used another organism, and not in the table's order.

Genes (7): ACADL ADGRV1 AWAT1 EGF FBXL20 MYBPC1 VIT
Column: BMRI2016-5893481.nxml--Associated_gene_name
Caption: The baseline data for the **3**  The top 20 downregulated lncRNAsFBXL20MYBPC1GOLGA2P5ACADLAWAT1EGFVITGPR98

Genes (17): ASPN CILP2 COL1A1 COL5A1 COL5A2 COMP CTHRC1 FNDC1 GRIN2D LRRC15 LUM NPTX2 P4HA3 SFRP2 SFRP4 THBS4 ZIM2
Column: 5893481.f1.docx-0-GeneSymbol
Caption: The top 20 up- and down-regulated mRNAs

Genes (19): ABCC6 AWAT1 C2orf72 CARD18 CHRM1 CYP4F8 DEFB1 HNF1A ITPRID1 KRT75 KRTAP12-2 LMO3 PANK1 PLEKHH1 PRR22 RAB26 S100A2 SEC14L6 WNK2
Column: 5893481.f1.docx-1-GeneSymbol
Caption: The top 20 up- and down-regulated mRNAs

Paper: PMC5215475
